Paper: PMC4050201
Gene lists read by software from the paper's tables and supplementary files (Rummagene). Names were converted to human gene symbols, whatever the organism studied; row order is not kept.

Column: v1.xml-Table_2-Gene
Genes (14): ACOX1, GCLC, GLRX, GSTP1, LOX, MT1A, NDUFS1, NDUFV1, PRDX3, SOD2, TXNRD1, UCP2, UCP3, UQCRFS1

Column: v1.xml-Table_3-a_Males
Genes (21): ACOX1, CCS, CP, CYC1, GCLC, GDF15, GLRX, GPX4, MT1A, NDUFS1, NOS3, NOX1, SGCA, SOD2, SOD3, TXN2, TXNRD1, UCP2, UCP3, UQCRFS1, XDH
